Paper: PMC9723119
Gene lists read by software from the paper's tables and supplementary files (Rummagene). Names were converted to human gene symbols, whatever the organism studied; row order is not kept.

Column: 41419_2022_5460_MOESM1_ESM.docx-1-Protein
Caption: and nuclear (18 S rDNA) genes using qPCR (primer sequence listed in Supplementary Table **S1**)  supplemental materials
Genes (8): TUFM, ATP5PB, SLC25A12, DLAT, SUCLG1, DLST, HSPD1, SLC25A3
